Paper: PMC3726836
Source: Rummagene, which extracts columns of genes from supplementary tables. Genes are given as human symbols even where the study used another organism, and not in the table's order.

Column: fphys-04-00183.nxml--Name; fphys-04-00183.nxml--Protein
Caption: weights (Pietromonaco et al., 1991). Later, we and several other groups identified 29 and **4**  List of mammalian mitochondrial ribosomal proteins with their bacterial homologsMRPL33MRPL34MRPL35MRPL36MRPL37MRPL38MRPL39MRPL40MRPL41MRPL42MRPL43MRPL44MRPL45MRPL46MRPL48MRPL49MRPL50MRPL51MRPL52MRPL53MRPL54MRPL55MRPL56MRPL57 (RP_63)MRPL58 (ICT1)MRPL59 (CRIF1)
Genes (5): GADD45GIP1 MRPL58 AURKAIP1 PTCD3 CHCHD1

Column: fphys-04-00183.nxml--28S_proteins
Genes (16): MRPS6 MRPS24 MRPS17 MRPS16 MRPS15 MRPS14 MRPS21 MRPS18C MRPS10 MRPS7 MRPS11 MRPS18B MRPS18A MRPS5 MRPS9 MRPS2

Column: fphys-04-00183.nxml--New_class
Genes (14): DAP3 MRPS22 MRPS35 KGD4 MRPS34 MRPS30 MRPS31 MRPS28 MRPS25 MRPS33 MRPS26 MRPS23 MRPS27 MRPS24

Column: fphys-04-00183.nxml--39S_proteins
Genes (24): MRPL24 MRPL9 MRPL2 MRPL20 MRPL13 MRPL10 MRPL18 MRPL17 MRPL15 MRPL32 MRPL16 MRPL1 MRPL30 MRPL27 MRPL4 MRPL28 MRPL14 MRPL11 MRPL23 MRPL19 MRPL22 MRPL12 MRPL21 MRPL47

Column: fphys-04-00183.nxml--New_class_1
Genes (23): MRPL44 MRPL52 MRPL39 MRPL46 MRPL53 MRPL41 MRPL49 MRPL34 MRPL40 LACTB MRPL43 MRPL55 MRPL54 MRPL37 MRPL35 MRPL48 MRPL45 MRPL51 MRPL50 MRPL38 MRPL36 MRPL42 MRPL33
